Paper: PMC7816307
Gene lists read by software from the paper's tables and supplementary files (Rummagene). Names were converted to human gene symbols, whatever the organism studied; row order is not kept.

Column: ol-21-03-12455.nxml--Gene_name
Caption: hub genes were VEGFA, CXCL8, MYC, CD44, CXCL12, CCND1, IGF1, CXCL1, KIT and SOX9 (**Table I**)  10 hub genes ranked by degreeVEGFACXCL8MYCCD44CXCL12CCND1IGF1CXCL1KITSOX9
Genes (10): CD44 SOX9 CXCL1 CXCL12 IGF1 CCND1 CXCL8 KIT MYC VEGFA
